Paper: PMC6316308
Gene lists read by software from the paper's tables and supplementary files (Rummagene). Names were converted to human gene symbols, whatever the organism studied; row order is not kept.

Column: bioengineering-05-00095.nxml--Clusters_of_Differentiation
Caption: WJ-MSCs from both experimental conditions expressed positively CD73, CD90, CD105, HLA-ABC, CD29 and CD44 (**Table 2**)  Flow cytometric analysis of MSCs derived from non-vitrified (n = 3) and vitrified (n = 3) WJ-tissue samplesCD73CD90CD105HLA-ABCCD29CD44CD3CD19CD31CD14HLA-DRCD-34CD45
Genes (8): CD14 CD19 CD44 ITGB1 NT5E PECAM1 PTPRC THY1
